Paper: PMC11894994
Source: Rummagene, which extracts columns of genes from supplementary tables. Genes are given as human symbols even where the study used another organism, and not in the table's order.

Column: mmc1.docx-0-Fragment
Genes (6): ATP5PF, F2, F3, F5, F7, F8
